Paper: PMC4570283
Gene lists read by software from the paper's tables and supplementary files (Rummagene). Names were converted to human gene symbols, whatever the organism studied; row order is not kept.

Column: mmc4.xlsx-Table_S5-Gene_Name
Caption: which 762 lie within 548 genes, including RYR2 (MIM: 180902) and ACTN3 (MIM: 102574) (**Table S5**)  Table S5. Results from Analysis of Population Branch Statistics
Genes (514): STPG4 SGCZ DNER USP44 CHGB TG C12orf75 CHSY1 FSHR CARMIL1 PRKN TMEM178B FAS KMO PRKCB GATA4 CA10 LRRC38 LHPP ITGB2 ST3GAL1 SLC9A9 UST TNFRSF21 OR51B2 PTPRN2 AP3B1 NRG3 ADAMTS9 PITPNC1 MYOF DSTYK KCNK1 EYS TMEM132C C19orf12 LRMDA ZKSCAN4 PRKAB2 BCL2 SHC3 DMGDH VIRMA C1GALT1 SLC37A1 LRRC31 GPC5 RAPGEF5 KCNAB1 ARMC3 RUFY4 TREML2 GSAP SELE BCL11B GALNT2 ABCA1 TRPC4 COL26A1 FH AKAP12 GABARAPL2 NLRP14 TMEM207 OPCML THSD4 LRRC63 SETBP1 PNPT1 CSGALNACT1 COBL PLA2R1 ACBD3 MLLT3 GM2A SIAH3 RCSD1 NRXN1 PARP8 KALRN PLEKHM3 ITGA9 FERMT1 ERG MCCC1 SLC35F4 LIMCH1 C2CD2 COTL1 FAM47E CRTAC1 PRDM6 ELAVL2 STRAP ROBO2 PEPD PRKG1 TACR2 SPINK5 SRRM4 DOK6 BBS4 ITGB5 NFKBIA GALNT18 SRPK2 ATOH8 MEIS2 SPATA6L ERBB4 MAGI1 SLCO2B1 CNTN2 FAM193A GPR4 KCNB2 KRT23 DSG3 ADAT1 RYR2 NKAIN2 LRIG1 ZBTB16 STARD7 SORCS3 DOP1B SH3PXD2A PTPN5 CA12 NRIP1 HECW1 WWOX MPC1 DIP2B FHIT CDH19 PRKCE TRERF1 HPCAL1 PCNX2 KANK1 LMTK1 SLC1A7 RIOX2 NAALADL2 ATP10A SLC6A20 MAN2B2 SLC39A8 FOXP1 CCDC6 ADAMTS2 NIT2 LRCH1 TEX101 CNTN4 DNAH10 SEPSECS KCNN2 RORA GPC6 SLC35F3 COL8A1 RANBP17 RBMS3 SDK2 EFNA5 PTPRM CRB1 DPF3 LRCH3 CREB5 TTC7A C10orf90 THRB KLF12 MCTP2 PDE4D SLC6A4 DCSTAMP FBXL17 HPSE2 BET1L TASOR RAB4A THSD7A RGS6 SLC1A3 LRRK1 CRADD TNS3 LGR5 CDH13 CORO2B EYA2 FGF1 RIN3 NKAIN1 AFMID MOB3B XPO4 CCNE1 CIMAP2 BARD1 FCER2 KCNQ4 DHRS3 SLIT3 ETV1 LINGO2 TMPRSS13 HIVEP3 MRPS21 NCALD FXYD6-FXYD2 CRYBB2 NBAS GALNT13 PPP2R1A SLC13A3 CYP4V2 TFF2 MKX ERICH2 MTUS2 DPYS TSPAN9 CSMD1 KIAA0513 ERC2 ANKRD27 RGS12 GNA14 ZNF239 ARMC2 TLN2 GLOD4 LDLRAD3 MTHFD1L ATP2C2 MED10 PCCB NUP98 LRP1B LHFPL3 S1PR3 SLX4IP TXNL1 ADTRP METTL16 IL38 RANBP9 ESRRG WASF3 DLG2 RALYL KIF26B PADI1 FARS2 ZDHHC21 IFT88 EFHD1 CHST9 TRPM3 ACTN3 NLRP1 TBX4 PREP MED12L RIMS2 IGSF10 LRRC1 MYO3B OR51M1 ALPK1 MOV10L1 KIAA0586 MGAM TMEM131L DLX4 ABLIM3 KBTBD8 H3C2 ACKR2 GULP1 RIPK4 MBD5 PPFIBP1 TSHZ2 ADAMTSL1 DAB1 NFIB GJB2 PCARE KCNE1 FREM1 XKR6 ZMYND8 HHLA2 RRP12 ARHGEF3 AGTPBP1 CLUL1 KSR2 TMOD1 TRIM62 TNKS KIAA0825 PHACTR1 TMEM132D COL27A1 RTN4 KLHL33 RNF175 TOM1L2 IL6R CNTNAP2 UPK1A VIP ATP8A2 OSBPL10 MMD PID1 FGD5 PPARGC1A CRACD CCR7 TMEM163 TANGO2 ME3 ALDH1A3 FYB2 ENOX1 EXOSC1 HIP1 ADGRE3 KCNIP1 PDE10A RBM20 DNAH11 CAMSAP1 GUCY1A2 PHC2 CPNE4 ZNF341 SLC19A3 DGKB CFAP77 TMPRSS6 EDAR HEG1 ZNF385D PLBD1 RAB27A ADAMTS17 ABLIM1 SDCCAG8 UNC13C NKAIN3 DIABLO SUMF1 ABCA12 SWAP70 CUX1 STXBP6 CDK6 PLA2G4D STPG2 EBF4 SSR3 GALNT12 DLC1 SLC25A21 FBXO7 LDLRAD1 NPSR1 DSP CELF2 STK10 LAMA2 SERINC5 FLI1 SYT17 DLGAP1 SLC24A2 OR51I1 RAP1GAP2 RBFOX1 ZNF677 TCERG1L BAZ2B PDGFRB CNTN5 FAM107A NPAS3 ASPM TFDP2 FER1L6 DSC2 PAQR8 TSPAN32 NFS1 FAM234A NINJ2 EOGT TRPM1 CD226 PIK3AP1 NSRP1 NMNAT3 NVL PDE1C TMEM132B RPS6KA2 SLC24A4 ZNFX1 ZFC3H1 ATXN1 BCAS1 LMO7 SHROOM3 PRUNE2 ALDH1L1 OSBPL3 SMYD3 PTPRD DNAH8 ARHGAP31 KCNJ6 ZDHHC17 CPQ USP13 ARHGEF10L ERICH6B DPYD ZBTB7C EXOC2 SLC44A2 HTT LOXHD1 SFT2D2 DPP6 PDE9A RAD51B FGD6 CAMTA1 TMTC2 CNTNAP5 PALLD GRM5 QSOX1 TMEM268 PALM2AKAP2 PARVB RIMBP2 GABBR2 FAM219A CTNNA3 PAX3 TUBA8 ACY3 PLXDC2 HLF TBC1D4 ZSCAN21 RFX3 PRR5 CTNND2 RBM47 CACNA2D4 TAX1BP1 RSAD2 PTPRG ULBP1 SYT1 PRMT3 GRIN2B CNGB3 GRIP1 WDR41 CSMD3 MAML2 CAMK1D LRP2 TVP23C-CDRT4 H4C4 TENM4 IFT46 ARID5B RYR3 COL11A1 VIT DNAH7 CPS1 GSG1L NKAPL ENTREP2 SVOP ATG10 BCL11A YAP1 MEPE FRMD4A GEMIN4 ITGB6 TMCO4 IRF2 STAU2 ESRP1 TSPAN18 FHL2 KCNK10 ANO2 IL1RAP
